Paper: PMC11627375 (part 2 of 3)
Gene lists read by software from the paper's tables and supplementary files (Rummagene). Names were converted to human gene symbols, whatever the organism studied; row order is not kept.

Column: pgen.1011490.s013.xlsx-S8_Table-ensgID
Genes (1791): AATF, ABCB5, ABCC3, ABCF1, ABHD15, ABHD16A, ABHD8, ABI3, ABITRAM, ABLIM1, ACACA, ACADS, ACADSB, ACAT1, ACO2, ACOXL, ACP7, ACSF2, ACSL5, ACTL7A, ACTL7B, ACTN1, ACTN4, ADAM15, ADAMTSL4, ADAP2, ADAR, ADIPOR1, ADORA1, ADRB1, ADSL, AFAP1L2, AGER, AGPAT1, AGTRAP, AHRR, AIF1, AIMP1, AIRIM, AKAP12, AKIRIN1, AKT2, ALDH3B1, ALDH3B2, ALKBH8, ALS2, ANAPC1, ANAPC5, ANGPTL7, ANKLE1, ANKRD13B, ANKRD40, ANKRD40CL, ANKRD63, ANO1, ANO8, ANO9, ANP32E, ANPEP, ANXA2R, ANXA9, AOX1, AP1B1, AP1M1, AP2A2, AP3S2, APH1A, APOBEC3A, APOBEC3B, APOBEC3C, APOBEC3D, APOBEC3F, APOBEC3G, APOBEC3H, APOLD1, APOM, AQP10, ARG2, ARHGAP23, ARHGDIB, ARHGEF2, ARHGEF38, ARL5C, ARMC3, ARMS2, ARNT, ARPIN, ARPIN-AP3S2, ARRDC2, ART1, ART4, ART5, ASCC2, ASCL2, ASH1L, ATAD5, ATAT1, ATE1, ATF4, ATF6B, ATF7IP, ATM, ATP1B3, ATP2B4, ATP5MC1, ATP6V1D, ATP6V1G2, ATP8B2, ATR, B3GALT4, B3GNT3, B3GNT4, B4GALNT2, B4GALNT4, BABAM1, BAG3, BAG6, BAHD1, BAK1, BCAN, BCL2L11, BCL7A, BET1L, BGLAP, BICDL1, BLACAT1, BLM, BLMH, BLVRB, BMAL2, BMF, BMI1, BMPR2, BNIPL, BOLA1, BORA, BRD2, BRD9, BRMS1L, BRSK2, BST2, BTBD16, BTG2, BTNL2, BUB1, BUB1B, BZW1, C10orf120, C10orf67, C10orf88, C11orf21, C11orf24, C11orf65, C11orf87, C12orf43, C12orf60, C12orf71, C15orf62, C17orf75, C17orf78, C19orf33, C19orf44, C19orf47, C1orf122, C1orf167, C1orf54, C1orf56, C2, C22orf31, C2CD4D, C2orf69, C3orf38, C4A, C4B, C5orf34, C5orf58, C6orf136, C6orf15, C6orf47, CA14, CABP1, CABP7, CACNA1G, CACNA1I, CACNB1, CADM2, CALCOCO2, CALR3, CAMKK2, CAPN12, CARS1, CASP10, CASP7, CASP8, CASZ1, CATSPERG, CATSPERT, CBX1, CBX6, CBX7, CBY1, CCDC117, CCDC124, CCDC127, CCDC134, CCDC170, CCDC177, CCDC186, CCDC194, CCDC32, CCDC60, CCDC91, CCDC9B, CCER2, CCHCR1, CCL28, CCND1, CCNP, CCT3, CD151, CD81, CDC27, CDC42SE1, CDCA7, CDCA7L, CDCA8, CDHR5, CDK15, CDK18, CDK5R1, CDK5RAP3, CDKAL1, CDKN1C, CDKN2A, CDKN2B, CDSN, CELF3, CEND1, CENPM, CENPS, CENPS-CORT, CEP72, CERS2, CFAP141, CFAP251, CFAP73, CFB, CFLAR, CGGBP1, CGN, CHAC1, CHAD, CHADL, CHCHD5, CHEK2, CHERP, CHI3L1, CHID1, CHIT1, CHKA, CHMP2B, CHN1, CHP1, CHRNA1, CHRNA10, CHRNB2, CHST14, CHTOP, CIART, CIB1, CIB3, CIMAP1A, CIROZ, CIRSR, CISD3, CIST1, CIT, CKS1B, CLC, CLCA1, CLCA2, CLCA4, CLCN6, CLEC14A, CLIC1, CLIP1, CLK1, CLK2, CLPTM1L, CLSTN1, CLSTN2, CNKSR3, CNTN2, COL11A2, COL1A1, COL8A2, COLGALT1, COMMD3, COMMD3-BMI1, COMP, COPRS, COPZ2, COQ5, COQ8B, CORO6, CORT, COX6A1, CPAMD8, CPD, CPT1A, CRABP2, CRACR2B, CRCT1, CREB3L4, CRLF1, CRLF3, CRTC1, CRTC2, CRTC3, CSDC2, CSF3R, CSNK2A2IP, CSNK2B, CTNNAL1, CTNNBIP1, CTSD, CTSE, CTSK, CTSS, CTTN, CTXND2, CUL5, CUTA, CUZD1, CWC25, CWF19L2, CXXC4, CYB5R1, CYBRD1, CYP21A2, CYP4F11, CYP4F12, CYP4F2, CYP4F3, CYP4F8, CYRIB, DACH1, DAP3, DAXX, DCAF17, DCAF5, DCLRE1A, DCPH1, DCST1, DCST2, DDA1, DDAH2, DDR1, DDX10, DDX39B, DDX47, DDX52, DDX54, DEAF1, DENND4B, DESI1, DFFA, DHRS11, DHX16, DIABLO, DIS3, DISP2, DISP3, DLL3, DLL4, DLX1, DLX2, DLX3, DLX4, DMBT1, DMC1, DMRTA1, DNAH11, DNAJB7, DNAJC1, DNAJC17, DNAL4, DNALI1, DOCK2, DPF1, DPM3, DRAXIN, DRC10, DRD4, DSTYK, DTX1, DUSP14, DUSP8, DXO, DYNC1I2, DYNLL1, DYRK1B, E2F3, EBLN1, ECH1, ECM1, EFCAB13, EFCAB5, EFNA1, EFNA3, EFNA4, EFNA4-EFNA3, EGFL8, EHD4, EHMT2, EID2, EID2B, EIF2AK4, EIF2S1, EIF3K, ELK4, ELL, ELMOD1, ELP1, EME1, EMID1, EMP1, ENSA, ENTHD1, ENTREP3, EP300, EPB41L4B, EPHA10, EPN3, EPOP, EPS15L1, EPS8, EPS8L2, ERGIC2, ERH, ERICH2, ERP27, ESR1, ETNK2, EVA1B, EVI2A, EVI2B, EWSR1, EXD1, EXD2, EXOC3, EXOSC10, EXPH5, F2RL3, FADD, FAM117A, FAM117B, FAM227A, FAM234B, FAM24A, FAM24B, FAM32A, FAR2, FBL, FBLL1, FBLN7, FBXO17, FBXO2, FBXO21, FBXO27, FBXO44, FBXO47, FBXO5, FBXO6, FBXW8, FCGBP, FCGR1A, FCHO1, FDPS, FERD3L, FES, FGF10, FGF18, FGF19, FGF3, FGF4, FGFR1OP2, FGFR2, FHIP2A, FHL3, FKBP8, FKBPL, FLACC1, FLAD1, FLOT1, FMOD, FOCAD, FOXA1, FOXI1, FRRS1L, FSIP1, FTCDNL1, FURIN, FZD7, GABBR1, GABPB2, GABRP, GAD1, GAL, GALNT16, GARIN2, GAS2L1, GATAD2B, GATC, GATD1, GBA1, GBP1, GBP2, GBP3, GBP4, GBP5, GBP6, GBP7, GCHFR, GCN1, GDF15, GDPGP1, GGN, GGNBP2, GIMD1, GIP, GIT1, GJA9, GK5, GLMP, GMFG, GNGT2, GNL1, GNL2, GOLPH3L, GOLT1A, GON4L, GORASP2, GOSR1, GOSR2, GPAM, GPANK1, GPATCH4, GPNMB, GPR155, GPR157, GPR176, GPR179, GPRC5A, GPRC5D, GPSM3, GPX5, GPX6, GRAP2, GRIK3, GRIN2B, GRK7, GRM4, GSDMC, GSG1, GSTCD, GTF2B, GTF2H4, GTPBP1, GTPBP3, GUCY1A2, GUCY2C, H1-5, H2AC11, H2AC12, H2AC13, H2AC14, H2AC15, H2AC16, H2AC17, H2AC20, H2AC21, H2AJ, H2BC11, H2BC12, H2BC13, H2BC14, H2BC15, H2BC17, H2BC18, H2BC21, H3C10, H3C11, H3C12, H3C13, H3C14, H3C15, H4C11, H4C12, H4C13, H4C14, H4C15, H4C16, H4C9, H6PD, HABP2, HACD4, HAPLN2, HAT1, HAUS8, HAX1, HCN1, HCN3, HDDC3, HDGFL1, HEBP1, HIPK4, HLA-A, HLA-B, HLA-C, HLA-DMA, HLA-DMB, HLA-DOA, HLA-DOB, HLA-DPA1, HLA-DPB1, HLA-DQA1, HLA-DQA2, HLA-DQB1, HLA-DQB2, HLA-DRA, HLA-DRB1, HLA-DRB5, HLA-E, HLA-F, HLA-G, HMGA1, HMGCS1, HNF1A, HNF1B, HNRNPL, HORMAD1, HORMAD2, HOXB1, HOXB13, HOXB2, HOXB3, HOXB4, HOXB5, HOXB6, HOXB7, HOXB8, HOXB9, HPD, HRAS, HRK, HS2ST1, HSCB, HSD17B8, HSH2D, HSPA1A, HSPA1B, HSPA1L, HSPB8, HTR1F, HTRA1, HYCC1, HYCC2, ID4, IDH2, IER3, IFI30, IFITM1, IFITM10, IFITM2, IFITM3, IFITM5, IFNA1, IFNA10, IFNA13, IFNA14, IFNA16, IFNA17, IFNA2, IFNA21, IFNA4, IFNA5, IFNA6, IFNA7, IFNA8, IFNB1, IFNE, IFNL1, IFNL2, IFNL3, IFNL4, IFNW1, IGF2, IGF2BP1, IGF2BP3, IGHMBP2, IKZF5, IL12RB1, IL31, IL6, IL6R, ILF2, INAFM2, INO80, INPP5B, INPP5F, INS, INS-IGF2, INSL3, INSM2, INSYN2B, INTS12, INTS13, INTS3, IP6K3, IPCEF1, IQCN, IQGAP1, IQGAP3, IRF7, IRX2, IRX4, ISYNA1, ITGA3, ITGA6, ITGB3, ITGB8, ITPKA, ITPKC, ITPR2, ITPR3, IVD, IVL, IYD, JAK3, JMJD7, JMJD7-PLA2G4B, JOSD1, JTB, JUND, KAT7, KCNIP1, KCNK6, KCNMB1, KCNN1, KCNN3, KCNQ1, KCTD18, KDM2B, KDM5B, KHDC4, KIAA1217, KIAA2012, KIAA2013, KIF1B, KIF7, KIFC1, KISS1, KLF12, KLF2, KLF4, KLF5, KLHDC8A, KLHL12, KLHL26, KLHL42, KLHL7, KLHL9, KMT5B, KNL1, KNSTRN, KPLCE, KPNB1, KPRP, KREMEN1, KRTAP5-1, KRTAP5-2, KRTAP5-3, KRTAP5-4, KRTAP5-5, KRTAP5-6, KRTCAP2, KXD1, KYAT3, L3MBTL2, LAMTOR2, LASP1, LASP1NB, LAX1, LCE1A, LCE1B, LCE1C, LCE1D, LCE1E, LCE1F, LCE2A, LCE2B, LCE2C, LCE2D, LCE3A, LCE3B, LCE3C, LCE3D, LCE3E, LCE4A, LCE5A, LCE6A, LCE7A, LCP2, LELP1, LEMD1, LEMD2, LENEP, LEUTX, LGALS13, LGALS14, LGALS16, LGALS4, LGALS7, LGALS7B, LHX1, LHX5, LIMS3, LIMS4, LINGO4, LMNA, LMNTD2, LMO4, LOC124904411, LOC128031834, LOC128031836, LOC128071547, LOC128125816, LORICRIN, LPCAT1, LRATD2, LRFN1, LRP5, LRRC14B, LRRC25, LRRC37B, LRRC43, LRRC46, LRRC56, LRRC59, LRRN2, LSM10, LSM2, LSM4, LSP1, LST1, LTA, LTAP1, LTB, LTBP4, LTK, LTO1, LUC7L3, LY6G5B, LY6G5C, LY6G6C, LY6G6D, LY6G6F, LY6G6F-LY6G6D, LYSMD1, LZIC, MACC1, MACF1, MAD2L2, MAIP1, MALL, MALSU1, MAN2A2, MANEAL, MANSC4, MAP1LC3B2, MAP1S, MAP3K10, MAP3K20, MAP4K1, MAP7D1, MAPKBP1, MAS1L, MASP2, MAST3, MBIP, MBOAT1, MCCD1, MCHR1, MCL1, MCMBP, MDC1, MDM4, MEAF6, MED13L, MED21, MED26, MED29, MEF2D, MEI1, MERTK, MESP1, MESP2, METAP1D, METTL8, MEX3A, MFN2, MGA, MGAT3, MGP, MICA, MICB, MIEF1, MINDY1, MIPOL1, MIURF, MLEC, MLLT10, MLLT11, MLLT3, MLLT6, MLN, MLXIP, MN1, MNMIP1, MOB2, MOG, MORN3, MPIG6B, MPP4, MPV17L2, MRGPRD, MRGPRE, MRGPRF, MRGPRG, MRM1, MRPL10, MRPL21, MRPL23, MRPL27, MRPL34, MRPL36, MRPL45, MRPL9, MRPS12, MRPS15, MRPS18B, MRPS21, MRPS30, MRPS35, MRTFA, MSH5, MSI1, MSRB2, MSTO1, MTAP, MTF1, MTHFD1L, MTHFR, MTLN, MTMR11, MTMR3, MTOR, MTRF1L, MTX1, MUC1, MUC2, MUC21, MUC22, MUC5AC, MUC5B, MUC6, MUCL3, MVB12A, MYBPH, MYC, MYCBP, MYCBPAP, MYCT1, MYEOV, MYL4, MYO19, MYO1D, MYO3B, MYO9B, MYOG, MZT1, NAP1L4, NAXE, NBPF14, NBPF19, NBPF9, NCCRP1, NCR3, NDUFAF1, NDUFB3, NDUFS5, NDUFS6, NDUFS8, NEBL, NEFH, NELFE, NES, NEU1, NF1, NF2, NFASC, NFE2L1, NFKBIA, NFKBIB, NFKBIL1, NGFR, NGRN, NHLRC2, NIBAN3, NIF3L1, NIM1K, NIPSNAP1, NKAPL, NKD2, NKX2-1, NKX2-8, NLRP6, NMNAT1, NNT, NOP58, NOTCH2NLB, NOTCH2NLC, NOTCH4, NPAT, NPEPPS, NPHP1, NPM1, NPNT, NPPA, NPPB, NPR1, NPTXR, NR2F6, NRAP, NRM, NSMCE4A, NSRP1, NUAK2, NUCKS1, NUDT3, NUDT4B, NUMBL, NUP210L, NUP42, NUSAP1, NWD1, NXNL1, NXPH3, OAS1, OAS2, OAS3, OASL, OAZ3, OCEL1, ODF2L, OIP5, OLA1, OMG, OPRM1, OPTC, OR10C1, OR10H1, OR10H2, OR10H3, OR10H4, OR10H5, OR11A1, OR12D2, OR12D3, OR14J1, OR2B2, OR2B3, OR2B6, OR2H1, OR2H2, OR2I1, OR2J1, OR2J2, OR2J3, OR2W1, OR5V1, ORAI1, ORC2, OSBPL5, OSBPL7, OSCP1, OTUD1, OTUD7B, OVCH1, P2RX4, P2RX7, PACSIN1, PAF1, PAIP1, PAK4, PALS1, PANK3, PANO1, PAQR6, PAX9, PBX2, PBXIP1, PCGF2, PCOLCE2, PDCD6, PDE4C, PDE4DIP, PDE6H, PDGFB, PDK1, PDK2, PEX11A, PEX14, PFDN6, PGBD1, PGD, PGGHG, PGLS, PGLYRP3, PGLYRP4, PGPEP1, PHB1, PHF1, PHF5A, PHGR1, PHLDA2, PHOSPHO1, PHRF1, PI4KB, PIBF1, PIDD1, PIGH, PIGW, PIK3C2B, PIK3CD, PIK3R2, PIP4K2A, PIP4K2B, PIP5K1A, PITPNB, PKLR, PKN2, PKP3, PLA2G1B, PLA2G4B, PLA2G4D, PLA2G4E, PLBD1, PLBD2, PLCB2, PLD3, PLEK2, PLEKHA1, PLEKHA6, PLEKHD1, PLEKHG1, PLEKHG2, PLEKHG4B, PLEKHH1, PLEKHO1, PLEKHS1, PLIN1, PLOD1, PLPP4, PLS1, PLVAP, PLXDC1, PM20D1, PMF1, PMF1-BGLAP, PMM1, PMVK, PNPLA2, PNPO, POGLUT3, POGZ, POLR1B, POLR1F, POLR1H, POLR2L, POLR3H, POM121L2, POP5, POU1F1, POU3F1, POU5F1, POU5F1B, PPA2, PPFIA1, PPFIA4, PPFIBP1, PPIAL4G, PPIL3, PPP1R10, PPP1R11, PPP1R12B, PPP1R14A, PPP1R14C, PPP1R14D, PPP1R15B, PPP1R18, PPP1R9B, PPP6R3, PPT2, PRAC1, PRAC2, PRC1, PRELP, PRKAB1, PRL, PRPF3, PRR15L, PRR3, PRR33, PRR9, PRRC2A, PRRT1, PRSS16, PRUNE1, PRX, PSMA6, PSMB3, PSMB4, PSMB8, PSMB9, PSMC4, PSMD11, PSMD13, PSMD4, PSMD8, PSMD9, PSORS1C1, PSORS1C2, PSTK, PTDSS2, PTF1A, PTHLH, PTPN3, PTPRO, PXN, PXYLP1, PYGO2, RAB11FIP4, RAB13, RAB25, RAB29, RAB35, RAB39A, RAB3A, RAB7B, RAB8A, RABIF, RAD23B, RAD51, RAD51B, RALGAPA1, RANBP17, RANGAP1, RAPGEF4, RAPGEF5, RARS1, RASA2, RASAL1, RASGRP1, RASGRP4, RASL10A, RASSF7, RBBP5, RBM19, RBMXL1, RBP7, RBX1, RCCD1, RDH11, RDH12, REN, REP15, RERG, REX1BD, RFPL1, RFX5, RGL2, RGPD5, RGPD6, RGPD8, RGS17, RHBDD3, RHBDL2, RHBDL3, RHBG, RHCG, RHEX, RHOF, RHOT1, RHOV, RIC8A, RIIAD1, RING1, RINL, RIT1, RITA1, RMDN3, RMND1, RNF10, RNF135, RNF34, RNF39, RNF5, RNF7, RNFT2, RNH1, RORC, RPAP1, RPH3A, RPL18A, RPL19, RPL23, RPL3, RPLP0, RPLP2, RPP21, RPRD2, RPRML, RPS10, RPS10-NUDT3, RPS16, RPS18, RPS19BP1, RPS27, RPTN, RPUSD2, RRAGC, RSAD1, RSPO1, RTF1, RUSC1, RXFP4, RXRB, RYR1, S100A1, S100A10, S100A11, S100A12, S100A13, S100A14, S100A16, S100A2, S100A3, S100A4, S100A5, S100A6, S100A7, S100A7A, S100A8, S100A9, SACK1F, SAMD14, SAMD4B, SAPCD1, SARS2, SCAMP3, SCAND3, SCGB1C1, SCRN2, SCRN3, SCT, SDHA, SDS, SDSL, SEC23IP, SELENBP1, SELENOF, SELENOV, SEMA4A, SEMA4B, SEMA6C, SEPTIN10, SEPTIN3, SERTAD1, SERTAD3, SETD1B, SETDB1, SF3A3, SF3B4, SFTA2, SGCA, SGO2, SGSM3, SH3GLB1, SHANK2, SHC1, SHE, SHISA8, SHKBP1, SIGIRR, SIN3B, SIPA1L3, SIRT2, SIRT3, SIRT4, SKAP1, SKIC2, SKIDA1, SLC10A1, SLC12A7, SLC25A12, SLC25A17, SLC25A21, SLC25A22, SLC25A33, SLC25A36, SLC25A44, SLC26A9, SLC27A1, SLC27A3, SLC2A5, SLC2A7, SLC35B1, SLC35E1, SLC35F2, SLC39A1, SLC39A7, SLC39A9, SLC41A1, SLC44A4, SLC45A3, SLC50A1, SLC5A5, SLC60A1, SLC67A1, SLC6A18, SLC6A19, SLC6A3, SLC6A4, SLC8A3, SLC8B1, SLC9A3, SLCO3A1, SLIT3, SLN, SMCO2, SMCO3, SMCP, SMG5, SMIM29, SMIM38, SMIM40, SMIM45, SMIM7, SMOC1, SNAPIN, SNF8, SNIP1, SNRPE, SNU13, SNX11, SNX27, SOCS7, SOWAHC, SOX13, SOX4, SP2, SP3, SP4, SP5, SP6, SP8, SP9, SPACA3, SPADH, SPAG6, SPATA20, SPATS2L, SPDL1, SPINT1, SPINT2, SPMAP1, SPOP, SPPL3, SPRED3, SPRING1, SPRR1A, SPRR1B, SPRR2A, SPRR2B, SPRR2D, SPRR2E, SPRR2F, SPRR2G, SPRR3, SPRR4, SPRR5, SPSB1, SPSB4, SPTBN4, SPTBN5, SRCIN1, SREBF2, SRM, SRP14, SRRM4, SRSF5, SRSF9, SSBP4, SSH2, SSR2, SSTR1, ST13, ST8SIA2, STAC2, STEAP1B, STK38L, STK40, STRADB, SUMO1, SUN2, SUPT5H, SUSD6, SUZ12, SV2A, SV2B, SYCN, SYNE1, SYNGAP1, SYNGR1, SYNRG, SYT11, SYT2, SYT8, TAB1, TAC4, TACC2, TACR3, TADA2A, TALDO1, TAOK1, TAP1, TAP2, TAPBP, TARDBP, TARS2, TBC1D3, TBC1D3C, TBC1D3D, TBC1D3E, TBC1D3F, TBC1D3G, TBC1D3H, TBC1D3I, TBC1D3K, TBC1D3L, TBCK, TBKBP1, TBX21, TBX3, TBX5, TCF19, TCF7L2, TCHH, TCHHL1, TCIRG1, TDRD1, TDRD10, TDRKH, TECTB, TEF, TEFM, TERT, TESC, TESMIN, TET2, TFDP2, TH, THBS1, THBS3, THEM4, THEM5, THOC5, THRAP3, TIAL1, TICRR, TIMM50, TIPE2, TLK1, TLX3, TM7SF3, TMA7B, TMCC2, TMEM120B, TMEM183A, TMEM196, TMEM201, TMEM221, TMEM229B, TMEM233, TMEM237, TMEM245, TMEM267, TMEM38A, TMEM59L, TMEM79, TMEM80, TMEM81, TMEM87B, TMEM92, TMEM98, TMIGD1, TMOD4, TNF, TNFRSF13C, TNNI2, TNNT3, TNRC6B, TNXB, TOB2, TOLLIP, TOMM22, TOMM7, TP53I13, TPCN1, TPCN2, TPM3, TPM4, TPPP, TRAK2, TRAPPC3, TRIAP1, TRIB1, TRIM10, TRIM15, TRIM26, TRIM27, TRIM31, TRIM39, TRIM39-RPP21, TRIM40, TRIM42, TRIM46, TRIP13, TRPC1, TRPM5, TSACC, TSBP1, TSLIG3C, TSPAN32, TSPAN4, TSSC4, TTC24, TTC28, TTC6, TTC9B, TTL, TTLL13, TTLL6, TUBB, TUFT1, TWIST1, TYRO3, TYW5, UBA52, UBAP2L, UBD, UBE2Q1, UBE2T, UBE2Z, UBE4B, UBIAD1, UBQLN4, UNC119B, UNC13A, UNC45A, UNC93B1, UQCC2, UQCR10, USE1, USHBP1, UTP11, UTP6, VARS1, VARS2, VGLL3, VHLL, VIP, VPS18, VPS33A, VPS33B, VPS45, VPS52, VPS72, VTI1A, VTI1B, VWA2, VWA7, WBP11, WBP2NL, WDR11, WDR46, WDR87, WDR93, WFIKKN2, WHR1, WIPF1, WNT3, WNT9B, WWC1, XBP1, XPNPEP3, XRCC6, XRN1, XYLT2, YIF1B, YRDC, YY1AP1, ZBED6, ZBTB12, ZBTB2, ZBTB22, ZBTB35, ZBTB38, ZBTB7B, ZBTB9, ZC3H11A, ZC3H12A, ZC3H6, ZC3H7B, ZC3H8, ZDHHC11, ZDHHC11B, ZDHHC6, ZFP30, ZFP36, ZFP36L1, ZFP57, ZFYVE19, ZFYVE26, ZKSCAN3, ZKSCAN4, ZKSCAN8, ZMAT5, ZNF165, ZNF184, ZNF195, ZNF207, ZNF311, ZNF345, ZNF383, ZNF391, ZNF420, ZNF462, ZNF527, ZNF540, ZNF546, ZNF568, ZNF569, ZNF570, ZNF571, ZNF573, ZNF585A, ZNF585B, ZNF607, ZNF652, ZNF654, ZNF687, ZNF710, ZNF774, ZNF780A, ZNF780B, ZNF790, ZNF793, ZNF829, ZNF850, ZNF875, ZNHIT3, ZNRF3, ZSCAN12, ZSCAN16, ZSCAN23, ZSCAN26, ZSCAN31, ZSCAN9

Column: pgen.1011490.s013.xlsx-S8_Table-Gene_symbol
Genes (1783): AATF, ABCB5, ABCC3, ABCF1, ABHD15, ABHD16A, ABHD8, ABI3, ABITRAM, ABLIM1, ACACA, ACADS, ACADSB, ACAT1, ACO2, ACOXL, ACP7, ACSF2, ACSL5, ACTL7A, ACTL7B, ACTN1, ACTN4, ADAM15, ADAMTSL4, ADAP2, ADAR, ADIPOR1, ADORA1, ADRB1, ADSL, AFAP1L2, AGER, AGPAT1, AGTRAP, AHRR, AIF1, AIMP1, AIRIM, AKAP12, AKIRIN1, AKT2, ALDH3B1, ALDH3B2, ALKBH8, ALS2, ANAPC1, ANAPC5, ANGPTL7, ANKLE1, ANKRD13B, ANKRD40, ANKRD40CL, ANKRD63, ANO1, ANO8, ANO9, ANP32E, ANPEP, ANXA2R, ANXA9, AOX1, AP1B1, AP1M1, AP2A2, AP3S2, APH1A, APOBEC3A, APOBEC3B, APOBEC3C, APOBEC3D, APOBEC3F, APOBEC3G, APOBEC3H, APOLD1, APOM, AQP10, ARG2, ARHGAP23, ARHGDIB, ARHGEF2, ARHGEF38, ARL5C, ARMC3, ARMS2, ARNT, ARPIN, ARPIN-AP3S2, ARRDC2, ART1, ART4, ART5, ASCC2, ASCL2, ASH1L, ATAD5, ATAT1, ATE1, ATF4, ATF6B, ATF7IP, ATM, ATP1B3, ATP2B4, ATP5MC1, ATP6V1D, ATP6V1G2, ATP8B2, ATR, B3GALT4, B3GNT3, B3GNT4, B4GALNT2, B4GALNT4, BABAM1, BAG3, BAG6, BAHD1, BAK1, BCAN, BCL2L11, BCL7A, BET1L, BGLAP, BICDL1, BLACAT1, BLM, BLMH, BLVRB, BMAL2, BMF, BMI1, BMPR2, BNIPL, BOLA1, BORA, BRD2, BRD9, BRMS1L, BRSK2, BST2, BTBD16, BTG2, BTNL2, BUB1, BUB1B, BZW1, C10orf120, C10orf67, C10orf88, C11orf21, C11orf24, C11orf65, C11orf87, C12orf43, C12orf60, C12orf71, C15orf62, C17orf75, C17orf78, C19orf33, C19orf44, C19orf47, C1orf122, C1orf167, C1orf54, C1orf56, C2, C22orf31, C2CD4D, C2orf69, C3orf38, C4A, C4B, C5orf34, C5orf58, C6orf136, C6orf15, C6orf47, CA14, CABP1, CABP7, CACNA1G, CACNA1I, CACNB1, CADM2, CALCOCO2, CALR3, CAMKK2, CAPN12, CARS1, CASP10, CASP7, CASP8, CASZ1, CATSPERG, CATSPERT, CBX1, CBX6, CBX7, CBY1, CCDC117, CCDC124, CCDC127, CCDC134, CCDC170, CCDC177, CCDC186, CCDC194, CCDC32, CCDC60, CCDC91, CCDC9B, CCER2, CCHCR1, CCL28, CCND1, CCNP, CCT3, CD151, CD81, CDC27, CDC42SE1, CDCA7, CDCA7L, CDCA8, CDHR5, CDK15, CDK18, CDK5R1, CDK5RAP3, CDKAL1, CDKN1C, CDKN2A, CDKN2B, CDSN, CELF3, CEND1, CENPM, CENPS, CENPS-CORT, CEP72, CERS2, CFAP141, CFAP251, CFAP73, CFB, CFLAR, CGGBP1, CGN, CHAC1, CHAD, CHADL, CHCHD5, CHEK2, CHERP, CHI3L1, CHID1, CHIT1, CHKA, CHMP2B, CHN1, CHP1, CHRNA1, CHRNA10, CHRNB2, CHST14, CHTOP, CIART, CIB1, CIB3, CIMAP1A, CIROZ, CIRSR, CISD3, CIT, CKS1B, CLC, CLCA1, CLCA2, CLCA4, CLCN6, CLEC14A, CLIC1, CLIP1, CLK1, CLK2, CLPTM1L, CLSTN1, CLSTN2, CNKSR3, CNTN2, COL11A2, COL1A1, COL8A2, COLGALT1, COMMD3, COMMD3-BMI1, COMP, COPRS, COPZ2, COQ5, COQ8B, CORO6, CORT, COX6A1, CPAMD8, CPD, CPT1A, CRABP2, CRACR2B, CRCT1, CREB3L4, CRLF1, CRLF3, CRTC1, CRTC2, CRTC3, CSDC2, CSF3R, CSNK2A2IP, CSNK2B, CTNNAL1, CTNNBIP1, CTSD, CTSE, CTSK, CTSS, CTTN, CTXND2, CUL5, CUTA, CUZD1, CWC25, CWF19L2, CXXC4, CYB5R1, CYBRD1, CYP21A2, CYP4F11, CYP4F12, CYP4F2, CYP4F3, CYP4F8, CYRIB, DACH1, DAP3, DAXX, DCAF17, DCAF5, DCLRE1A, DCPH1, DCST1, DCST2, DDA1, DDAH2, DDR1, DDX10, DDX39B, DDX47, DDX52, DDX54, DEAF1, DENND4B, DESI1, DFFA, DHRS11, DHX16, DIABLO, DIS3, DISP2, DISP3, DLL3, DLL4, DLX1, DLX2, DLX3, DLX4, DMBT1, DMC1, DMRTA1, DNAH11, DNAJB7, DNAJC1, DNAJC17, DNAL4, DNALI1, DOCK2, DPF1, DPM3, DRAXIN, DRC10, DRD4, DSTYK, DTX1, DUSP14, DUSP8, DXO, DYNC1I2, DYNLL1, DYRK1B, E2F3, EBLN1, ECH1, ECM1, EFCAB13, EFCAB5, EFNA1, EFNA3, EFNA4, EGFL8, EHD4, EHMT2, EID2, EID2B, EIF2AK4, EIF2S1, EIF3K, ELK4, ELL, ELMOD1, ELP1, EME1, EMID1, EMP1, ENSA, ENTHD1, ENTREP3, EP300, EPB41L4B, EPHA10, EPN3, EPOP, EPS15L1, EPS8, EPS8L2, ERGIC2, ERH, ERICH2, ERP27, ESR1, ETNK2, EVA1B, EVI2A, EVI2B, EWSR1, EXD1, EXD2, EXOC3, EXOSC10, EXPH5, F2RL3, FADD, FAM117A, FAM117B, FAM227A, FAM234B, FAM24A, FAM24B, FAM32A, FAR2, FBL, FBLL1, FBLN7, FBXO17, FBXO2, FBXO21, FBXO27, FBXO44, FBXO47, FBXO5, FBXO6, FBXW8, FCGBP, FCGR1A, FCHO1, FDPS, FERD3L, FES, FGF10, FGF18, FGF19, FGF3, FGF4, FGFR1OP2, FGFR2, FHIP2A, FHL3, FKBP8, FKBPL, FLACC1, FLAD1, FLOT1, FMOD, FOCAD, FOXA1, FOXI1, FRRS1L, FSIP1, FTCDNL1, FURIN, FZD7, GABBR1, GABPB2, GABRP, GAD1, GAL, GALNT16, GARIN2, GAS2L1, GATAD2B, GATC, GATD1, GBA1, GBP1, GBP2, GBP3, GBP4, GBP5, GBP6, GBP7, GCHFR, GCN1, GDF15, GDPGP1, GGN, GGNBP2, GIMD1, GIP, GIT1, GJA9, GK5, GLMP, GMFG, GNGT2, GNL1, GNL2, GOLPH3L, GOLT1A, GON4L, GORASP2, GOSR1, GOSR2, GPAM, GPANK1, GPATCH4, GPNMB, GPR155, GPR157, GPR176, GPR179, GPRC5A, GPRC5D, GPSM3, GPX5, GPX6, GRAP2, GRIK3, GRIN2B, GRK7, GRM4, GSDMC, GSG1, GSTCD, GTF2B, GTF2H4, GTPBP1, GTPBP3, GUCY1A2, GUCY2C, H1-5, H2AC11, H2AC12, H2AC13, H2AC14, H2AC15, H2AC16, H2AC17, H2AC18, H2AC19, H2AC20, H2AC21, H2AJ, H2BC11, H2BC12, H2BC13, H2BC14, H2BC15, H2BC17, H2BC18, H2BC21, H3C10, H3C11, H3C12, H3C13, H3C14, H3C15, H4C11, H4C12, H4C13, H4C14, H4C15, H4C9, H6PD, HABP2, HACD4, HAPLN2, HAT1, HAUS8, HAX1, HCN1, HCN3, HDDC3, HDGFL1, HEBP1, HIPK4, HLA-A, HLA-B, HLA-C, HLA-DMA, HLA-DMB, HLA-DOA, HLA-DOB, HLA-DPA1, HLA-DPB1, HLA-DQA1, HLA-DQA2, HLA-DQB1, HLA-DQB2, HLA-DRA, HLA-DRB1, HLA-DRB5, HLA-E, HLA-F, HLA-G, HMGA1, HMGCS1, HNF1A, HNF1B, HNRNPL, HORMAD1, HORMAD2, HOXB1, HOXB13, HOXB2, HOXB3, HOXB4, HOXB5, HOXB6, HOXB7, HOXB8, HOXB9, HPD, HRAS, HRK, HS2ST1, HSCB, HSD17B8, HSH2D, HSPA1A, HSPA1B, HSPA1L, HSPB8, HTR1F, HTRA1, HYCC1, HYCC2, ID4, IDH2, IER3, IFI30, IFITM1, IFITM10, IFITM2, IFITM3, IFITM5, IFNA1, IFNA10, IFNA13, IFNA14, IFNA16, IFNA17, IFNA2, IFNA21, IFNA4, IFNA5, IFNA6, IFNA7, IFNA8, IFNB1, IFNE, IFNL1, IFNL2, IFNL3, IFNL4, IFNW1, IGF2, IGF2BP1, IGF2BP3, IGHMBP2, IKZF5, IL12RB1, IL31, IL6, IL6R, ILF2, INAFM2, INO80, INPP5B, INPP5F, INS, INS-IGF2, INSL3, INSM2, INSYN2B, INTS12, INTS13, INTS3, IP6K3, IPCEF1, IQCN, IQGAP1, IQGAP3, IRF7, IRX2, IRX4, ISYNA1, ITGA3, ITGA6, ITGB3, ITGB8, ITPKA, ITPKC, ITPR2, ITPR3, IVD, IVL, IYD, JAK3, JMJD7, JMJD7-PLA2G4B, JOSD1, JTB, JUND, KAT7, KCNIP1, KCNK6, KCNMB1, KCNN1, KCNN3, KCNQ1, KCTD18, KDM2B, KDM5B, KHDC4, KIAA1217, KIAA2012, KIAA2013, KIF1B, KIF7, KIFC1, KISS1, KLF12, KLF2, KLF4, KLF5, KLHDC8A, KLHL12, KLHL26, KLHL42, KLHL7, KLHL9, KMT5B, KNL1, KNSTRN, KPLCE, KPNB1, KPRP, KREMEN1, KRTAP5-1, KRTAP5-2, KRTAP5-3, KRTAP5-4, KRTAP5-5, KRTAP5-6, KRTCAP2, KXD1, KYAT3, L3MBTL2, LAMTOR2, LASP1, LASP1NB, LAX1, LCE1A, LCE1B, LCE1C, LCE1D, LCE1E, LCE1F, LCE2A, LCE2B, LCE2C, LCE2D, LCE3A, LCE3B, LCE3C, LCE3D, LCE3E, LCE4A, LCE5A, LCE6A, LCP2, LELP1, LEMD1, LEMD2, LENEP, LEUTX, LGALS13, LGALS14, LGALS16, LGALS4, LGALS7, LGALS7B, LHX1, LHX5, LIMS3, LIMS4, LINGO4, LMNA, LMNTD2, LMO4, LORICRIN, LPCAT1, LRATD2, LRFN1, LRP5, LRRC14B, LRRC25, LRRC37B, LRRC43, LRRC46, LRRC56, LRRC59, LRRN2, LSM10, LSM2, LSM4, LSP1, LST1, LTA, LTAP1, LTB, LTBP4, LTK, LTO1, LUC7L3, LY6G5B, LY6G5C, LY6G6C, LY6G6D, LY6G6F, LY6G6F-LY6G6D, LYSMD1, LZIC, MACC1, MACF1, MAD2L2, MAIP1, MALL, MALSU1, MAN2A2, MANEAL, MANSC4, MAP1LC3B2, MAP1S, MAP3K10, MAP3K20, MAP4K1, MAP7D1, MAPKBP1, MAS1L, MASP2, MAST3, MBIP, MBOAT1, MCCD1, MCHR1, MCL1, MCMBP, MDC1, MDM4, MEAF6, MED13L, MED21, MED26, MED29, MEF2D, MEI1, MERTK, MESP1, MESP2, METAP1D, METTL8, MEX3A, MFN2, MGA, MGAT3, MGP, MICA, MICB, MIEF1, MINDY1, MIPOL1, MLEC, MLLT10, MLLT11, MLLT3, MLLT6, MLN, MLXIP, MN1, MNMIP1, MOB2, MOG, MORN3, MPIG6B, MPP4, MPV17L2, MRGPRD, MRGPRE, MRGPRF, MRGPRG, MRM1, MRPL10, MRPL21, MRPL23, MRPL27, MRPL34, MRPL36, MRPL45, MRPL9, MRPS12, MRPS15, MRPS18B, MRPS21, MRPS30, MRPS35, MRTFA, MSH5, MSI1, MSRB2, MSTO1, MTAP, MTF1, MTHFD1L, MTHFR, MTLN, MTMR11, MTMR3, MTOR, MTRF1L, MTX1, MUC1, MUC2, MUC21, MUC22, MUC5AC, MUC5B, MUC6, MUCL3, MVB12A, MYBPH, MYC, MYCBP, MYCBPAP, MYCT1, MYEOV, MYL4, MYO19, MYO1D, MYO3B, MYO9B, MYOG, MZT1, NAP1L4, NAXE, NBPF14, NBPF19, NBPF9, NCCRP1, NCR3, NDUFAF1, NDUFB3, NDUFS5, NDUFS6, NDUFS8, NEBL, NEFH, NELFE, NES, NEU1, NF1, NF2, NFASC, NFE2L1, NFKBIA, NFKBIB, NFKBIL1, NGFR, NGRN, NHLRC2, NIBAN3, NIF3L1, NIM1K, NIPSNAP1, NKAPL, NKD2, NKX2-1, NKX2-8, NLRP6, NMNAT1, NNT, NOP58, NOTCH2NLB, NOTCH2NLC, NOTCH4, NPAT, NPEPPS, NPHP1, NPM1, NPNT, NPPA, NPPB, NPR1, NPTXR, NR2F6, NRAP, NRM, NSMCE4A, NSRP1, NUAK2, NUCKS1, NUDT3, NUDT4B, NUMBL, NUP210L, NUP42, NUSAP1, NWD1, NXNL1, NXPH3, OAS1, OAS2, OAS3, OASL, OAZ3, OCEL1, ODF2L, OIP5, OLA1, OMG, OPRM1, OPTC, OR10C1, OR10H1, OR10H2, OR10H3, OR10H4, OR10H5, OR11A1, OR12D2, OR12D3, OR14J1, OR2B2, OR2B3, OR2B6, OR2H1, OR2H2, OR2I1, OR2J1, OR2J2, OR2J3, OR2W1, OR5V1, ORAI1, ORC2, OSBPL5, OSBPL7, OSCP1, OTUD1, OTUD7B, OVCH1, P2RX4, P2RX7, PACSIN1, PAF1, PAIP1, PAK4, PAK6, PALS1, PANK3, PAQR6, PAX9, PBX2, PBXIP1, PCGF2, PCOLCE2, PDCD6, PDE4C, PDE4DIP, PDE6H, PDGFB, PDK1, PDK2, PEX11A, PEX14, PFDN6, PGBD1, PGD, PGGHG, PGLS, PGLYRP3, PGLYRP4, PGPEP1, PHB1, PHF1, PHF5A, PHGR1, PHLDA2, PHOSPHO1, PHRF1, PI4KB, PIBF1, PIDD1, PIGH, PIGW, PIK3C2B, PIK3CD, PIK3R2, PIP4K2A, PIP4K2B, PIP5K1A, PITPNB, PKLR, PKN2, PKP3, PLA2G1B, PLA2G4B, PLA2G4D, PLA2G4E, PLBD1, PLBD2, PLCB2, PLD3, PLEK2, PLEKHA1, PLEKHA6, PLEKHD1, PLEKHG1, PLEKHG2, PLEKHG4B, PLEKHH1, PLEKHO1, PLEKHS1, PLIN1, PLOD1, PLPP4, PLS1, PLVAP, PLXDC1, PM20D1, PMF1, PMF1-BGLAP, PMM1, PMVK, PNPLA2, PNPO, POGLUT3, POGZ, POLR1B, POLR1F, POLR1H, POLR2L, POLR3H, POM121L2, POP5, POU1F1, POU3F1, POU5F1, POU5F1B, PPA2, PPFIA1, PPFIA4, PPFIBP1, PPIAL4C, PPIAL4G, PPIL3, PPP1R10, PPP1R11, PPP1R12B, PPP1R14A, PPP1R14C, PPP1R14D, PPP1R15B, PPP1R18, PPP1R9B, PPP6R3, PPT2, PRAC1, PRAC2, PRC1, PRELP, PRKAB1, PRL, PRPF3, PRR15L, PRR3, PRR33, PRR9, PRRC2A, PRRT1, PRSS16, PRUNE1, PRX, PSMA6, PSMB3, PSMB4, PSMB8, PSMB9, PSMC4, PSMD11, PSMD13, PSMD4, PSMD8, PSMD9, PSORS1C1, PSORS1C2, PSTK, PTDSS2, PTF1A, PTHLH, PTPN3, PTPRO, PXN, PXYLP1, PYGO2, RAB11FIP4, RAB13, RAB25, RAB29, RAB35, RAB39A, RAB3A, RAB7B, RAB8A, RABIF, RAD23B, RAD51, RAD51B, RALGAPA1, RANBP17, RANGAP1, RAPGEF4, RAPGEF5, RARS1, RASA2, RASAL1, RASGRP1, RASGRP4, RASL10A, RASSF7, RBBP5, RBM19, RBMXL1, RBP7, RBX1, RCCD1, RDH11, RDH12, REN, REP15, RERG, REX1BD, RFPL1, RFX5, RGL2, RGPD5, RGPD6, RGPD8, RGS17, RHBDD3, RHBDL2, RHBDL3, RHBG, RHCG, RHEX, RHOF, RHOT1, RHOV, RIC8A, RIIAD1, RING1, RINL, RIT1, RITA1, RMDN3, RMND1, RNF10, RNF135, RNF34, RNF39, RNF5, RNF7, RNFT2, RNH1, RORC, RPAP1, RPH3A, RPL18A, RPL19, RPL23, RPL3, RPLP0, RPLP2, RPP21, RPRD2, RPRML, RPS10, RPS10-NUDT3, RPS16, RPS18, RPS19BP1, RPS27, RPTN, RPUSD2, RRAGC, RSAD1, RSPO1, RTF1, RUSC1, RXFP4, RXRB, RYR1, S100A1, S100A10, S100A11, S100A12, S100A13, S100A14, S100A16, S100A2, S100A3, S100A4, S100A5, S100A6, S100A7, S100A7A, S100A8, S100A9, SACK1F, SAMD14, SAMD4B, SAPCD1, SARS2, SCAMP3, SCAND3, SCGB1C1, SCNM1, SCRN2, SCRN3, SCT, SDHA, SDS, SDSL, SEC23IP, SELENBP1, SELENOF, SELENOV, SEMA4A, SEMA4B, SEMA6C, SEPTIN10, SEPTIN3, SERTAD1, SERTAD3, SETD1B, SETDB1, SF3A3, SF3B4, SFTA2, SGCA, SGO2, SGSM3, SH3GLB1, SHANK2, SHC1, SHE, SHISA8, SHKBP1, SIGIRR, SIN3B, SIPA1L3, SIRT2, SIRT3, SIRT4, SKAP1, SKIC2, SKIDA1, SLC10A1, SLC12A7, SLC25A12, SLC25A17, SLC25A21, SLC25A22, SLC25A33, SLC25A36, SLC25A44, SLC26A9, SLC27A1, SLC27A3, SLC2A5, SLC2A7, SLC35B1, SLC35E1, SLC35F2, SLC39A1, SLC39A7, SLC39A9, SLC41A1, SLC44A4, SLC45A3, SLC50A1, SLC5A5, SLC60A1, SLC67A1, SLC6A18, SLC6A19, SLC6A3, SLC6A4, SLC8A3, SLC8B1, SLC9A3, SLCO3A1, SLIT3, SLN, SMCO2, SMCO3, SMCP, SMG5, SMIM29, SMIM38, SMIM40, SMIM45, SMIM7, SMOC1, SNAPIN, SNF8, SNIP1, SNRPE, SNU13, SNX11, SNX27, SOCS7, SOWAHC, SOX13, SOX4, SP2, SP3, SP4, SP5, SP6, SP8, SP9, SPACA3, SPAG6, SPATA20, SPATS2L, SPDL1, SPINT1, SPINT2, SPMAP1, SPOP, SPPL3, SPRED3, SPRING1, SPRR1A, SPRR1B, SPRR2A, SPRR2B, SPRR2D, SPRR2E, SPRR2F, SPRR2G, SPRR3, SPRR4, SPRR5, SPSB1, SPSB4, SPTBN4, SPTBN5, SRCIN1, SREBF2, SRM, SRP14, SRRM4, SRSF5, SRSF9, SSBP4, SSH2, SSR2, SSTR1, ST13, ST8SIA2, STAC2, STEAP1B, STK38L, STK40, STRADB, SUMO1, SUN2, SUPT5H, SUSD6, SUZ12, SV2A, SV2B, SYCN, SYNE1, SYNGAP1, SYNGR1, SYNRG, SYT11, SYT2, SYT8, TAB1, TAC4, TACC2, TACR3, TADA2A, TALDO1, TAOK1, TAP1, TAP2, TAPBP, TARDBP, TARS2, TBC1D3, TBC1D3C, TBC1D3D, TBC1D3E, TBC1D3F, TBC1D3G, TBC1D3H, TBC1D3I, TBC1D3K, TBC1D3L, TBCK, TBKBP1, TBX21, TBX3, TBX5, TCF19, TCF7L2, TCHH, TCHHL1, TCIRG1, TDRD1, TDRD10, TDRKH, TECTB, TEF, TEFM, TERT, TESC, TESMIN, TET2, TFDP2, TH, THBS1, THBS3, THEM4, THEM5, THOC5, THRAP3, TIAL1, TICRR, TIMM50, TIPE2, TLK1, TLX3, TM7SF3, TMCC2, TMEM120B, TMEM183A, TMEM196, TMEM201, TMEM221, TMEM229B, TMEM233, TMEM237, TMEM245, TMEM267, TMEM38A, TMEM59L, TMEM79, TMEM80, TMEM81, TMEM87B, TMEM92, TMEM98, TMIGD1, TMOD4, TNF, TNFRSF13C, TNNI2, TNNT3, TNRC6B, TNXB, TOB2, TOLLIP, TOMM22, TOMM7, TP53I13, TPCN1, TPCN2, TPM3, TPM4, TPPP, TRAK2, TRAPPC3, TRIAP1, TRIB1, TRIM10, TRIM15, TRIM26, TRIM27, TRIM31, TRIM39, TRIM39-RPP21, TRIM40, TRIM42, TRIM46, TRIP13, TRPC1, TRPM5, TSACC, TSBP1, TSLIG3C, TSPAN32, TSPAN4, TSSC4, TTC24, TTC28, TTC6, TTC9B, TTL, TTLL13, TTLL6, TUBB, TUFT1, TWIST1, TYRO3, TYW5, UBA52, UBAP2L, UBD, UBE2Q1, UBE2T, UBE2Z, UBE4B, UBIAD1, UBQLN4, UNC119B, UNC13A, UNC45A, UNC93B1, UQCC2, UQCR10, USE1, USHBP1, UTP11, UTP6, VARS1, VARS2, VGLL3, VHLL, VIP, VPS18, VPS33A, VPS33B, VPS45, VPS52, VPS72, VTI1A, VTI1B, VWA2, VWA7, WBP11, WBP2NL, WDR11, WDR46, WDR87, WDR93, WFIKKN2, WHR1, WIPF1, WNT3, WNT9B, WWC1, XBP1, XPNPEP3, XRCC6, XRN1, XYLT2, YIF1B, YRDC, YY1AP1, ZBED6, ZBTB12, ZBTB2, ZBTB22, ZBTB35, ZBTB38, ZBTB7B, ZBTB9, ZC3H11A, ZC3H12A, ZC3H6, ZC3H7B, ZC3H8, ZDHHC11, ZDHHC11B, ZDHHC6, ZFP30, ZFP36, ZFP36L1, ZFP57, ZFYVE19, ZFYVE26, ZKSCAN3, ZKSCAN4, ZKSCAN8, ZMAT5, ZNF165, ZNF184, ZNF195, ZNF207, ZNF311, ZNF345, ZNF383, ZNF391, ZNF420, ZNF462, ZNF527, ZNF540, ZNF546, ZNF568, ZNF569, ZNF570, ZNF571, ZNF573, ZNF585A, ZNF585B, ZNF607, ZNF652, ZNF654, ZNF687, ZNF710, ZNF774, ZNF780A, ZNF780B, ZNF790, ZNF793, ZNF829, ZNF850, ZNF875, ZNHIT3, ZNRF3, ZSCAN12, ZSCAN16, ZSCAN23, ZSCAN26, ZSCAN31, ZSCAN9
